Gene lists read by software from the paper's tables and supplementary files (Rummagene). Names were converted to human gene symbols, whatever the organism studied; row order is not kept.

Genes (699): ABCA10, ABCA8, ABCA9, ABCC1, ABI3BP, ABL2, ABLIM1, ACKR3, ACSL4, ACSM1, ACSM3, ACTA1, ACTB, ACTC1, ACTN1, ADAM12, ADAM19, ADAMTS1, ADAMTS12, ADAMTS17, ADAMTS19, ADAMTS2, ADAMTS5, ADAMTS6, ADAMTSL1, ADAMTSL3, ADCY3, ADGRB3, ADGRF5, ADGRG2, ADGRL3, ADH1B, AEBP1, AFDN, AFF3, AGMO, AHNAK, AKAP6, ALDH1A2, ALPK2, AMPH, ANGPT1, ANK3, ANKH, ANKRD1, ANKRD10, ANKRD28, ANKRD29, ANKS1B, ANO1, ANO3, AOPEP, AOX1, APBB1IP, APCDD1, APOD, APOE, ARHGAP15, ARHGAP24, ARHGEF28, ARMC9, ASPN, ATP10A, ATP13A3, ATP1B3, ATP2A2, ATP5F1B, ATP5F1E, ATP5ME, ATP8A1, ATP8B1, AUTS2, AZIN2, B2M, B4GALNT3, BACH1, BCL6, BHLHE40, BICD1, BMERB1, BMP6, BMPER, C11orf58, C1GALT1, C1R, C3, C6, C7, C8orf34, CACNA1C, CACNA2D3, CACNB4, CADM1, CALD1, CAMK1D, CAMK2D, CAP2, CATSPERB, CBLB, CCBE1, CCDC102B, CCDC3, CCDC80, CCN1, CD248, CD34, CD44, CD55, CD63, CDH11, CDH13, CDH19, CDH2, CDK8, CECR2, CEMIP, CFD, CFH, CGNL1, CHST9, CILP, CKM, CLIC4, CLIP1, CLSTN2, CMYA5, CNTN4, CNTNAP2, COL11A1, COL12A1, COL14A1, COL15A1, COL16A1, COL1A1, COL1A2, COL21A1, COL22A1, COL4A3, COL4A4, COL5A1, COL6A2, COL6A6, COL8A1, COLEC12, COMP, COX4I1, COX5B, COX6A2, COX7A1, COX7B, COX7C, COXFA4, CPXM2, CRACD, CREB5, CRY1, CRYAB, CSRNP3, CST3, CTIF, CYP1B1, CYP4B1, CYSLTR2, DAAM1, DAB2IP, DAPK1, DCLK1, DCN, DDAH1, DDR2, DDX21, DENND5A, DEPTOR, DES, DGKB, DGKI, DIAPH1, DIO2, DISC1, DLC1, DLGAP1, DLK1, DMD, DNM1, DOCK4, DOCK5, DOCK8, DOK5, DPYSL3, EDIL3, EDNRA, EDNRB, EEF1A1, EFEMP1, EGFR, EGR1, EIF1, ELL2, ELN, ELOVL5, EMP1, EMP3, ENOX1, ENPP1, ENTPD1, EPHA6, ERBB4, ERCC1, ERRFI1, EVL, EYA2, F2R, FAM110B, FAP, FBLN1, FBLN2, FBLN5, FBN1, FBXL7, FERMT2, FGF10, FGF14, FGF7, FHL2, FHOD3, FILIP1, FKBP5, FLNB, FLRT2, FMNL2, FMNL3, FMO2, FMOD, FN1, FNIP2, FOS, FOSB, FOSL1, FRAS1, FRMD3, FRMD5, FRY, FSTL1, FTH1, FTL, GADD45B, GAPDH, GAS2, GEM, GFPT2, GLIS3, GNAI1, GNAO1, GNG2, GPC3, GPC5, GPC6, GPR176, GPRC5A, GPX3, GRK5, GSE1, GSN, GUCY1A1, HAS2, HECW2, HGF, HIF1A, HIF3A, HIP1, HK1, HMCN1, HRH1, HS6ST2, HSPB1, HSPB7, HTR4, HTRA3, ICAM1, ID4, IGF1, IGFBP3, IGFBP4, IGFBP5, IGFBP6, IL16, IL1R1, IL1RAPL1, IPO7, IQCJ-SCHIP1, IQGAP2, ITGA1, ITGA10, ITGA11, ITGA2, ITGA5, ITGA8, ITGA9, ITGAV, ITGBL1, ITIH5, ITM2B, ITPR1, ITPR3, JAZF1, JCAD, KALRN, KANK1, KAZN, KCNAB1, KCND2, KCNIP1, KCNMA1, KCNN3, KCNQ5, KCNS3, KDM6B, KIAA1217, KIAA1671, KIF26B, KIRREL3, KLF3, LAMA3, LAMB1, LAMC1, LDB2, LDLR, LDLRAD4, LEF1, LEPR, LGALS1, LHFPL6, LIFR, LMCD1, LMNA, LMO7, LMOD1, LMX1A, LOXL2, LRFN5, LRMDA, LRRFIP1, LRRTM4, LSAMP, LTBP2, LUM, MACROD2, MAGI1, MAMDC2, MAML3, MAN1A1, MAP2, MB, MCC, MEDAG, MEF2A, MEOX1, MEOX2, MFAP4, MFAP5, MFHAS1, MGAT4C, MGP, MGST1, MICAL2, MID1, MME, MMP19, MPPED2, MT-ATP6, MT-ATP8, MT-CO1, MT-CO2, MT-CO3, MT-CYB, MT-ND1, MT-ND2, MT-ND3, MT-ND4, MT-ND4L, MT-ND5, MT-ND6, MTHFD1L, MTSS1, MTUS1, MTUS2, MXRA5, MYH10, MYH11, MYH7, MYH9, MYL12A, MYL2, MYL3, MYL9, MYLK, MYO10, MYO1D, MYO1E, MYO9B, MYOF, NALCN, NALF1, NAMPT, NAV2, NAV3, NCAM1, NCAM2, NEDD9, NEGR1, NEXN, NFATC1, NFATC2, NID1, NID2, NKAIN3, NLGN1, NNMT, NOVA1, NOX4, NPPA, NPPB, NPY1R, NR4A1, NREP, NRG1, NRG3, NRK, NRP1, NRXN3, NTM, NTN4, NTRK2, NTRK3, OPHN1, OSBPL10, OSMR, P3H2, PAG1, PALLD, PAMR1, PAWR, PBX1, PCDH7, PCOLCE2, PCSK5, PDE1C, PDE3A, PDE4B, PDE4DIP, PDE5A, PDE7B, PDGFA, PDGFD, PDK4, PDLIM3, PDLIM5, PDZD2, PDZRN4, PFKFB3, PI16, PID1, PIEZO2, PITPNC1, PITPNM2, PKD2, PLA2G5, PLAC9, PLAUR, PLCB1, PLCB4, PLCH1, PLCL1, PLCXD3, PLD1, PLEC, PLEKHH2, PLOD2, PLPP1, PLXDC1, PLXDC2, PLXNA2, PLXNA4, PMEPA1, PODXL, POSTN, PPARG, PPP1R13L, PPP2R2B, PRAG1, PRDM16, PRELP, PREX2, PRICKLE1, PRKCA, PRKCH, PRR16, PRRX1, PRSS23, PSAP, PTGDS, PTPDC1, PTPRD, PTPRE, PTPRS, PTPRT, PXDNL, RAPGEF5, RASAL2, RASGRF2, RBFOX1, RCAN2, RELB, RFX2, RGS17, RGS5, RGS7BP, RHOJ, RIMS1, RIN2, RIPOR3, RNF144A, RNF150, RNF180, ROR2, RPL10, RPL13, RPL13A, RPL32, RPL34, RPL35, RPL36, RPL37A, RPL39, RPL41, RPL8, RPL9, RPLP1, RPS12, RPS14, RPS18, RPS23, RPS24, RPS27, RPS28, RRP12, RUNX1, RUNX2, RYR2, RYR3, S100A10, S100A6, SAMD4A, SAMD5, SAMHD1, SCARA5, SCN7A, SDK1, SEMA3C, SEMA4A, SEMA6D, SERINC5, SERPINE1, SERPINE2, SERPING1, SESTD1, SETBP1, SEZ6L, SFMBT2, SFRP4, SGIP1, SH3BP5, SH3PXD2A, SH3RF1, SHISA3, SHISA6, SKI, SLC16A12, SLC19A2, SLC20A1, SLC24A3, SLC25A44, SLC39A14, SLC44A5, SLC4A4, SLC4A7, SLC4A8, SLC6A6, SLC8A1, SLC9A9, SLCO2B1, SLF2, SLIT3, SMAD6, SMIM14, SMOC2, SNED1, SNTB1, SORBS1, SORBS2, SORCS1, SOX5, SOX6, SPAAR, SPARCL1, SPATA6, SPOCK1, SPSB1, SRGAP1, SRPX2, ST3GAL1, ST6GALNAC5, ST8SIA1, STAT3, STEAP4, STK32B, STK38L, STOX2, STUM, SUGCT, SULF1, SULF2, SVEP1, SVIL, SYNDIG1, SYNJ2, SYNPO2, SYT12, TANC1, TANC2, TC2N, TCAP, TCF4, TENM3, TENM4, TEX9, TGFBR3, THBS1, THBS2, THBS4, THSD4, TIMP1, TIMP2, TIMP3, TLL2, TMEM108, TMEM132C, TMEM144, TMEM233, TMSB4X, TMTC2, TNC, TNFAIP6, TNFRSF19, TNNC1, TNNI3, TNNT2, TNS3, TNXB, TOP6BL, TPCN1, TPM1, TPT1, TRERF1, TRIM9, TRIO, TRPM3, TSC22D1, TSPAN5, TTN, TXNIP, TXNRD1, UACA, UAP1, UBASH3B, UCK2, UGDH, UNC5B, UQCR11, UQCRB, USP53, USP54, UTRN, VAV3, VCAN, VCL, VIT, VMP1, WNK2, XRCC4, ZBTB16, ZBTB7C, ZFAND5, ZFP36, ZNF331, ZNF365, ZNF704, ZNF804B, ZSWIM6
Column: 13073_2025_1580_MOESM2_ESM.xlsx-Table_S6-gene

Genes (721): ABR, ACADVL, ACAP3, ACIN1, ACOT9, ACTN1, ACTN4, ADAM17, ADAM9, ADAMTS10, ADAMTS3, ADAMTSL2, ADGRA2, ADGRE5, AEBP1, AGAP3, AGPAT3, AGPAT4, AHNAK, AKAP8, AKNA, AMBRA1, ANGPTL2, ANK2, ANKRD10, ANKRD52, ANO1, ANXA1, ANXA11, ANXA2, ANXA7, AP2A2, AP3D1, AP4S1, ARGLU1, ARHGAP1, ARHGAP23, ARHGEF10L, ARHGEF11, ARHGEF17, ARHGEF2, ARHGEF40, ARID1A, ARID4B, ARL13B, ASCC2, ASXL1, ATF1, ATF6B, ATG4B, ATN1, ATP11A, ATP13A3, ATP2A2, ATP2B4, ATP8B2, ATRX, BHLHE40, BICD1, BMP1, BMPR2, BRD9, BSDC1, BTBD19, BTBD2, BTBD9, C1orf159, C1orf198, C1orf52, C2CD2, CABIN1, CACNB4, CAMKK2, CAMSAP2, CAMTA1, CAPN2, CAPRIN2, CASC3, CCDC102B, CCDC57, CCDC88A, CCM2, CCN1, CCN2, CD9, CDC42BPB, CDC42EP5, CDH11, CDK11B, CDK12, CDK5RAP3, CDR2, CEP104, CEP89, CERCAM, CERS5, CFAP69, CFDP1, CHD2, CHD3, CHD4, CIRBP, CIZ1, CLASRP, CLIP1, CLIP2, CMKLR1, CMTR1, CNN3, COL12A1, COL16A1, COL1A1, COL1A2, COL5A1, COL6A2, COLQ, COQ4, CPNE1, CPT1A, CREB1, CRTC1, CRY1, CRY2, CRYL1, CSAD, CSNK1D, CSPP1, CSRP1, CTBP1, CTIF, CTNNBIP1, CTTN, CTTNBP2NL, CUL9, CYTH1, CYTH3, DAB2IP, DAZAP1, DCAF8, DDAH1, DEAF1, DENND2B, DENND5A, DGCR8, DGLUCY, DHRS7B, DHRSX, DHX57, DIAPH1, DIP2C, DIPK1A, DLGAP4, DMD, DMWD, DNAAF5, DNAAF9, DNAH1, DNAJC7, DNM1, DNM2, DNMT3A, DOCK6, DOK5, DOT1L, DPYSL3, DRC9, DUSP16, DYNC1H1, DYNC2I1, DZIP1L, E2F3, ECSIT, EDC3, EDIL3, EEA1, EEF1D, EEIG2, EFTUD2, EHBP1L1, EHD4, EIF3L, ELK4, ELL, ELMO2, ELOVL5, EML1, EML2, EML4, EMP1, ENAH, ENG, EOGT, EPB41L1, ERCC1, ERGIC3, ERN1, EVI5, EVL, EXD3, FAF2, FAM107B, FAM133B, FAM177A1, FAM193B, FAM20C, FBXL2, FBXO21, FERMT2, FHIP2B, FHL2, FKBP10, FLNA, FLOT1, FNBP1, FOS, FOSB, FOXK1, GABBR1, GARNL3, GARRE1, GATAD2A, GBF1, GEM, GLE1, GLI2, GLIPR2, GLIS1, GLMN, GLUD1, GMEB1, GNB1, GNB5, GNL1, GOLGA2, GOLGA3, GOLGA4, GOLGA8A, GOLM1, GON4L, GPC6, GPCPD1, GPI, GPR137C, GPRASP1, GRAMD1A, GRK4, GSE1, GTF3C1, GTPBP2, HDGFL3, HDLBP, HEATR5A, HECTD2, HEG1, HIP1, HIPK1, HIPK3, HK1, HMGB1, HMGXB4, HNRNPL, HNRNPLL, HNRNPM, HOOK2, HOOK3, HPS4, HSP90AA1, IFNGR2, IFT52, IL4R, ILF3, ILK, ILKAP, ING5, INO80, INTS11, IPMK, IQCJ-SCHIP1, IQGAP1, ITCH, ITGA9, ITGAV, ITGB1, ITSN1, IWS1, JAM3, JMJD1C, KALRN, KANK2, KATNIP, KDELR1, KDM2A, KHDRBS1, KIAA1755, KIF1B, KIF27, KIFC3, KLHL18, KLHL22, KLHL27, KMT2A, KMT2C, KPNA6, LAMB2, LARP1, LATS2, LCMT1, LDLRAD4, LENG8, LIMA1, LMCD1, LMF1, LMNA, LMO7, LMX1B, LOXL1, LOXL2, LOXL3, LRP5, LRRFIP1, LRRFIP2, LTBP3, LUC7L, LUC7L3, LUZP1, MACF1, MAD1L1, MAGT1, MAML1, MAN2C1, MAP2K2, MAP2K3, MAP3K2, MAP4, MAPK1, MAPK6, MAPK8IP3, MAPKAPK2, MAPKBP1, MARK4, MAST2, MAU2, MCM3AP, MCU, MDM4, MED15, MEF2A, MEOX1, METTL16, MGRN1, MICALL2, MIDEAS, MINK1, MLH1, MOK, MORC4, MPRIP, MRC2, MROH1, MRPS21, MTCH1, MTHFR, MYH10, MYH9, MYL9, MYO15B, MYO1C, MYO1D, MYO1E, MYOF, MZF1, NAGK, NCEH1, NDE1, NDFIP1, NDRG1, NDST1, NECTIN2, NEK9, NEO1, NFATC1, NFATC2, NFKB1, NHS, NHSL2, NIBAN2, NINL, NKTR, NMT2, NOL9, NR2F2, NRG3, NRXN3, NSD2, NUDT4, NUMB, NUMBL, NUP107, NUP133, NUP153, NUP188, ODF2, ODF2L, OFD1, OSBP, OSGEP, OTUD7B, PACS2, PACSIN2, PAFAH1B1, PALLD, PARP14, PARP6, PAWR, PBRM1, PCM1, PCSK7, PDE4DIP, PDLIM3, PDLIM5, PDLIM7, PDXK, PEAK1, PELI1, PELP1, PER2, PFKL, PGPEP1, PHC1, PHLDB1, PHTF1, PHTF2, PI4KA, PICALM, PIGU, PILRB, PIP5K1A, PIP5K1C, PISD, PKD1, PLEC, PLEKHA4, PLEKHG2, PLEKHM2, PLOD2, PLPP1, PMEPA1, PML, PNN, POFUT2, POGZ, POLDIP3, POLR2A, POLR2F, POM121, POSTN, POU6F1, PPCDC, PPFIBP2, PPIG, PPP1R12B, PPP1R12C, PPP1R13B, PPP2CB, PPP2R5D, PPP4R1, PRKCI, PRKD2, PRPF3, PRPF6, PRPSAP2, PRRC2C, PRSS23, PSEN1, PTPN21, PTTG1IP, PXDN, QRICH1, RAB11FIP3, RAB31, RABEP1, RAD54L2, RAD9A, RAI1, RAI14, RALY, RANBP17, RASSF1, RBCK1, RBM25, RBM4, RBM5, RBM6, RCC1L, RCN3, RELB, RFX1, RFX2, RGS12, RGS5, RILPL1, RIPK2, RMND5B, RNF121, RNF216, RNF38, RNFT1, RRBP1, RRP12, RUNX1, RUNX2, RYBP, SAFB2, SAMD4A, SAMD4B, SART3, SCYL2, SDK2, SEC16A, SEC22A, SEC22C, SEC24C, SEC31A, SEC63, SEH1L, SELENOO, SENP2, SERPINE2, SF1, SF3A3, SFI1, SGMS2, SH3BP4, SHC2, SHISA5, SHLD2, SIPA1L1, SIPA1L3, SIRAL2, SKA2, SKI, SKIL, SLC12A4, SLC20A1, SLC20A2, SLC25A25, SLC25A33, SLC27A1, SLC29A1, SLC37A3, SLC41A2, SLC44A2, SLC9A1, SLK, SMAD7, SMARCA1, SMARCB1, SMC4, SMPD4, SMURF2, SNRNP200, SNRNP70, SNX14, SNX30, SNX8, SPACA6, SPAG9, SPARC, SPATS2, SPEN, SPIRE1, SPPL2A, SPTAN1, SRP54, SRRM1, SRRT, SRSF10, SRSF11, SSBP4, SSC5D, SSH1, STAT2, STK35, STK38L, STK40, STX12, STX16, STX5, SUGCT, SUGP2, SUN1, SUPT5H, SUPT6H, SYNGAP1, SYNJ2, TACC2, TAF1, TAFA2, TAGLN, TANC1, TBC1D22A, TBC1D22B, TBCD, TCF25, TCF3, TECPR2, TERF2IP, TGFBR1, THAP12, THBS2, THBS3, THOC5, TIA1, TJP1, TLN1, TMEM259, TMEM263, TMEM41B, TMOD3, TNPO2, TNS1, TNS3, TNXB, TP53BP1, TPD52L2, TPM1, TPST1, TRAF5, TRAK1, TRAM2, TRAPPC10, TRIM26, TRIM37, TRRAP, TSC2, TSC22D2, TSPYL2, TTC7A, TTC7B, TTL, TXNRD2, TXNRD3, TYK2, UACA, UBAP1L, UBC, UBE2D2, UBE2O, UBE4A, UBP1, UBR4, UBTF, UBXN4, ULK2, UNC5B, UNK, USP11, USP22, USP32, USP36, USP4, USP42, USP49, VAV2, VCAN, VCL, VCPKMT, VMP1, VPS37B, VPS45, VPS53, VRK3, WDR1, WDR74, WIPF2, WSB2, WTIP, WWC3, WWP2, WWTR1, XAF1, XYLB, YJU2B, ZBTB35, ZBTB46, ZC3H12B, ZC3H18, ZCCHC14, ZDHHC5, ZFP30, ZFP36, ZFYVE9, ZMIZ1, ZMIZ2, ZMYM5, ZNF136, ZNF160, ZNF236, ZNF266, ZNF274, ZNF329, ZNF333, ZNF335, ZNF346, ZNF362, ZNF432, ZNF44, ZNF496, ZNF559, ZNF587, ZNF621, ZNF710, ZNF75A, ZNF783, ZNF83, ZNF846, ZNFX1, ZNRF2, ZSCAN18, ZSWIM4, ZZEF1
Column: 13073_2025_1580_MOESM2_ESM.xlsx-Table_S9-FB0_positively_correlated_with_Fibrosis

Genes (864): AARS1, ABCF1, ABR, ACADVL, ACAP3, ACBD3, ACTN1, ACTN4, ADAM17, ADAM9, ADAMTS10, ADAMTS2, ADAMTS3, ADCY6, ADGRE5, ADGRL1, ADNP2, AEBP1, AFF4, AFMID, AGPAT3, AGPAT4, AHNAK, AKAP8, AKIRIN1, AKNA, AKT2, ALDH18A1, AMOTL2, ANGPTL2, ANK2, ANKLE2, ANKRD28, ANKRD50, ANO1, ANXA1, ANXA11, ANXA2, ANXA7, AP1G1, AP2A1, AP2A2, AP2B1, AP3D1, AP4S1, APPBP2, ARFGAP3, ARGLU1, ARHGAP17, ARHGAP23, ARHGEF10L, ARHGEF17, ARHGEF2, ARHGEF40, ARID1A, ARID4B, ARIH1, ARL13B, ARPC3, ASPA, ASXL1, ATAD2, ATN1, ATP13A3, ATP2A2, ATP2B4, ATP6V0A1, ATP8B2, ATRX, ATXN2L, AVEN, AVIL, AXIN1, BARD1, BBOF1, BCL9L, BCLAF1, BDP1, BHLHE40, BICD1, BLCAP, BLTP3B, BMP1, BMPR2, BRAF, BRD2, BRD4, BRD9, BRF1, BSDC1, BTAF1, BTBD19, C1orf198, C2CD2, C2orf92, CABIN1, CACNB4, CALD1, CALM2, CALU, CAMSAP2, CAMTA1, CAPN2, CASC3, CAVIN1, CCDC180, CCDC3, CCDC40, CCDC57, CCDC88A, CCN1, CCN2, CCNYL1, CD44, CDC25B, CDC37, CDC42BPB, CDH11, CDK11B, CDK12, CDK17, CDK5RAP3, CEMIP, CEP95, CERCAM, CERS5, CERS6, CFAP69, CHD2, CHD3, CHD4, CHIC2, CHP1, CHST11, CIRBP, CLASRP, CLIP1, CLSTN3, CMTM4, CNN3, CNOT10, COG7, COL16A1, COL1A1, COL1A2, COL21A1, COL25A1, COL5A1, COL6A2, COLQ, COPG1, COX19, CPD, CPLANE1, CPT1A, CPXM2, CREB1, CRK, CROCC, CRTC1, CRY1, CRY2, CSAD, CSGALNACT2, CSNK1D, CSNK1G3, CSRP1, CTBP1, CTDSP2, CTIF, CTNNAL1, CTNND1, CTTN, CUL3, CUL9, CWC25, CYFIP1, CYLD, CYP20A1, CYTH1, D2HGDH, DAAM1, DAB2IP, DAPK1, DAZAP1, DBNL, DCAF1, DCLK2, DCP1A, DDAH1, DDX24, DDX59, DENND2B, DENND5A, DGCR8, DIAPH1, DIP2A, DIP2C, DIPK1A, DLGAP4, DMD, DMPK, DMWD, DNAH14, DNAJC7, DNM2, DNMT3A, DOCK6, DOK5, DOT1L, DPY19L3, DPYSL3, DSTN, DUSP1, DUSP16, DVL3, DYNC1H1, DYNC2I1, DZIP1L, E2F3, EEA1, EEF1D, EEIG2, EFR3A, EHBP1L1, EIF3A, EIF3L, ELAPOR2, ELAVL1, ELK3, ELK4, ELL, ELOVL5, ELP6, EML1, EML4, EMP1, ENAH, ENSA, EOGT, ERCC1, ERGIC3, ERN1, ETS1, EVI5, EVL, EWSR1, EXD3, EXOC7, EXOSC10, FAF2, FAM107B, FAM133B, FAM168B, FAM177A1, FAM76A, FBRSL1, FBXL18, FBXO11, FBXO21, FBXO34, FCGRT, FERMT2, FGFR1, FHIP1B, FHIP2B, FHL2, FKBP10, FLNA, FLOT1, FOS, FOSB, FRS2, GABBR1, GAK, GARRE1, GATAD2A, GBF1, GCN1, GEM, GET1, GGA1, GGA3, GLIPR2, GLIS1, GLUD1, GMEB1, GNAS, GNB1, GNL1, GNL2, GNPTG, GOLGA2, GOLGA3, GOLGA4, GOLGA8A, GOLM1, GOLM2, GON4L, GOSR1, GPC6, GPCPD1, GPI, GPR137C, GPR176, GPRASP1, GRAMD1A, GRIPAP1, GRK3, GSE1, HDAC3, HDAC5, HDAC7, HDGFL3, HDLBP, HECTD2, HECW2, HEG1, HIP1, HIPK1, HIPK3, HK1, HMGB1, HMGXB4, HNRNPL, HNRNPLL, HNRNPM, HOMER1, HOOK3, HSF1, HSPA9, IFT54, IL13RA1, IL1R1, IL1RAP, IL34, IL4R, ILF3, ILK, ILKAP, ILRUN, ING5, INO80, INTS11, IPMK, IPO7, IPPK, IQCJ-SCHIP1, IQCN, IQGAP1, IRF3, ITCH, ITGA9, ITGAV, ITGB1, IWS1, JAM3, JHY, JMJD1C, KANSL3, KATNIP, KCNMA1, KDELR1, KDM2A, KDM7A, KHDRBS1, KIF1B, KIF26B, KIF5B, KIFC3, KLHL18, KLHL22, KLHL3, KMT2A, KMT2C, KMT2D, KPNA6, LAMB2, LAPTM4B, LATS2, LENG8, LIMA1, LIMK2, LMBR1L, LMCD1, LMF1, LMNA, LMO7, LMOD1, LPIN2, LRRC23, LRRC41, LRRFIP1, LRRFIP2, LSM14A, LUC7L, LUC7L3, LUZP1, MACF1, MACROD2, MAD1L1, MAGT1, MAN2C1, MAP2K2, MAP2K3, MAP3K2, MAP4, MAPK1, MAPK6, MAPK8IP3, MAPKAPK2, MARK4, MCL1, MCU, MDC1, MDM4, ME3, MECP2, MED1, MED13, MED15, MED24, MEF2A, MEIS3, METAP2, METTL16, MFHAS1, MFN2, MGAT4C, MGRN1, MICAL2, MIDEAS, MIDN, MINK1, MLLT1, MLLT6, MMP19, MOK, MORC4, MPRIP, MRC2, MSN, MSRB3, MTA1, MTCH1, MTCL2, MTHFR, MTMR3, MTSS2, MYADM, MYH10, MYH9, MYL9, MYO15B, MYO18A, MYO1C, MYO1E, MYO9B, MYOF, MZF1, NAF1, NALCN, NAPA, NASP, NCBP3, NCEH1, NDFIP1, NDST1, NDUFA10, NECTIN2, NEK6, NEMF, NFAT5, NFATC1, NFATC2, NFATC2IP, NFX1, NIBAN2, NINL, NISCH, NKTR, NPHP4, NPLOC4, NR2F2, NRBP1, NRG1, NUCB1, NUCKS1, NUDC, NUMA1, NUMBL, NUP153, NUP188, NUP98, NVL, ODF2, ODF2L, OFD1, OSMR, OTUD7B, PACS2, PACSIN2, PAFAH1B1, PALS1, PANX1, PARD3B, PARVA, PAWR, PCBP2, PCBP3, PCGF3, PCNT, PDE4DIP, PDLIM3, PDLIM5, PDLIM7, PDXK, PEAK1, PEAR1, PER2, PFKFB3, PGM3, PGS1, PHC1, PHF2, PI4KA, PI4KB, PICALM, PIK3C2A, PIP5K1A, PIP5K1C, PISD, PITRM1, PKD1, PLEC, PLEKHA4, PLEKHG2, PLEKHM2, PMEPA1, PML, PNN, PNPLA6, POFUT2, POLDIP3, POLE, POLR2F, PPARA, PPARD, PPCDC, PPFIA1, PPIG, PPIL2, PPP1R12B, PPP1R12C, PPP1R13B, PPP2CB, PPP4R1, PPP6C, PRKCI, PRKD2, PROS1, PRRC2A, PRRC2B, PRRC2C, PRSS23, PSMD11, PTBP1, PTDSS2, PTK7, PTPN11, PTPN2, PTPN21, PTPRJ, PTS, PTTG1IP, PYGO1, QRICH1, RAB11FIP3, RAB1A, RAB31, RAB6A, RAB7A, RABEPK, RAD54L2, RAD9A, RAF1, RAI1, RALY, RANBP10, RANBP17, RAPGEF2, RAPH1, RARA, RASAL2, RBBP6, RBM14-RBM4, RBM25, RBM4, RBM5, RBM6, RCC1L, RCN3, RELB, REST, RFX1, RFX2, RHOA, RIF1, RIMKLB, RLF, RMND5B, RNF11, RNF38, RNF4, ROR2, RPS6KA5, RRAS2, RRBP1, RRP12, RSPRY1, RSRC2, RUFY2, RUNX1, RXRA, RYBP, RYR3, SAE1, SAMD4A, SAMD4B, SBNO2, SCAF11, SCARF2, SCYL2, SDK2, SEC13, SEC16A, SEC24A, SEC24C, SEC61A2, SEC63, SEH1L, SELENOO, SENP2, SENP5, SERPINE1, SERPINE2, SETBP1, SETX, SF1, SFMBT1, SGMS2, SGSM2, SH3BP4, SHC2, SHISA5, SHLD2, SIDT2, SIK2, SIK3, SIN3A, SIPA1L1, SIPA1L3, SIRAL2, SKA2, SKI, SKIL, SLC12A4, SLC1A3, SLC20A1, SLC23A2, SLC25A25, SLC25A33, SLC27A1, SLC29A1, SLC35D1, SLC37A3, SLC44A2, SLC45A4, SLC66A2, SLC9A1, SLCO3A1, SMAD7, SMARCA1, SMARCA4, SMARCB1, SMARCD3, SMC4, SMG6, SMPD4, SMURF2, SNRNP200, SNRNP70, SOCS5, SORBS1, SORBS3, SPACA6, SPAG9, SPARC, SPATS2, SPEN, SPPL2A, SPTAN1, SRP54, SRP68, SRRM1, SRRT, SRSF10, SRSF11, SSBP3, SSBP4, SSH1, STAT2, STAT3, STAU1, STK17A, STK35, STK38L, STK40, STRBP, STX12, STX16, STX5, SUGCT, SUGP2, SULF2, SUN1, SUPT5H, SUPT6H, SYMPK, SYNE1, SYNGAP1, SYNJ2, SZT2, TAF1, TAGLN, TANC1, TBC1D14, TCEA1, TCF25, TECPR2, TFDP1, TFE3, TGFB1, TGFBR1, THBS2, THBS3, TIMM23B, TJP1, TM9SF4, TMEM184B, TMEM259, TMEM263, TMEM41B, TMEM43, TMEM67, TMOD3, TNC, TNFRSF1A, TNPO2, TNRC18, TNS1, TOM1, TOP3A, TP53BP1, TP53BP2, TPD52L2, TPM1, TRAF3, TRAF5, TRAK1, TRAPPC10, TRIM26, TRIM37, TRIM38, TRIP10, TRPM3, TSC2, TSC22D2, TSPAN4, TSPYL2, TTC7B, TTF2, TTLL3, TUBA1C, TULP3, TXLNA, TXNRD3, TYK2, UACA, UBA2, UBC, UBE2D2, UBE2L3, UBE2R2, UBE2Z, UBE4A, UBN1, UBR1, UBR4, UBR5, UBTF, UBXN4, UGDH, ULK1, UNC5B, UPF3B, USF3, USP11, USP20, USP22, USP32, USP36, USP4, USP42, USP6NL, VCL, VIM, VMP1, VPS37B, VPS53, VRK3, WDFY1, WDR1, WDR45B, WDR6, WEE1, WIPF2, WSB1, WSB2, WTIP, WWP2, XPC, YES1, YLPM1, YWHAG, ZBTB21, ZBTB35, ZC3H18, ZFP36, ZFYVE9, ZHX2, ZMIZ1, ZMIZ2, ZNF135, ZNF217, ZNF274, ZNF318, ZNF335, ZNF41, ZNF432, ZNF487, ZNF587, ZNF783, ZNF814, ZNF846, ZNFX1, ZNRF1, ZNRF2, ZRANB1, ZSCAN18, ZSWIM4, ZSWIM6, ZYX, ZZEF1
Column: 13073_2025_1580_MOESM2_ESM.xlsx-Table_S9-FB2_positively_correlated_with_Fibrosis

Genes (780): ACADVL, ACAP3, ACBD3, ACIN1, ACLY, ACOT9, ACOX3, ACTN1, ACTN4, ADAM17, ADAMTS10, ADAMTS17, ADGRE5, ADNP2, AEBP1, AGO3, AGPAT3, AHNAK, AKAP12, AKAP8, AKAP9, AKNA, AMMECR1L, ANK2, ANKH, ANKRD36C, ANKRD50, ANO1, ANXA1, ANXA11, AP2A2, AP2B1, APPBP2, ARHGAP22, ARHGAP23, ARHGEF1, ARHGEF10L, ARHGEF11, ARHGEF17, ARHGEF2, ARHGEF40, ARID1A, ARMC2, ARMH3, ASPA, ASPSCR1, ASXL1, ATG4B, ATN1, ATP10A, ATP13A3, ATP2B4, ATP6V0A1, ATP8B2, ATRX, ATXN2L, B4GALNT3, BACE2, BAZ1B, BHLHE40, BIN3, BLCAP, BLTP3A, BMP1, BMPR2, BOC, BRD2, BRD9, BSDC1, BTBD19, C14orf132, C2CD2, CAB39, CABIN1, CACNB4, CALD1, CAMSAP2, CAMTA1, CAPN2, CAPRIN2, CAPZB, CARS2, CASC3, CATSPERG, CAV1, CCDC102B, CCDC149, CCDC170, CCDC57, CCM2, CCN1, CCN2, CCNJL, CCNYL1, CD276, CD44, CD9, CDC25B, CDC37, CDC42BPB, CDH11, CDK11B, CDK5RAP2, CEP95, CERCAM, CERS5, CERS6, CFAP69, CFH, CGNL1, CHD2, CHD3, CHLSN, CIRBP, CLASRP, CLIC4, CLSTN3, CMTR1, CNN3, CNOT9, CNTNAP2, COL16A1, COL1A1, COL1A2, COL3A1, COL5A1, COPA, COPG1, CPD, CPLANE1, CPT1A, CPXM2, CREB1, CRIM1, CRIP2, CRPPA, CRY1, CRY2, CSAD, CSGALNACT2, CSNK1E, CSNK1G2, CSRP1, CTIF, CTNNA1, CTNNAL1, CTTN, CUL3, CUL4A, CUL9, CWC25, CYP7B1, CYTH1, CYTH3, D2HGDH, DAAM1, DAB2IP, DAPK1, DAPK3, DAZAP1, DCAF1, DCLK2, DCTN2, DDAH1, DDX59, DELE1, DENND2B, DENND5A, DEPTOR, DGCR8, DGKI, DGLUCY, DHDDS, DIAPH1, DIP2C, DLGAP4, DMD, DMPK, DMWD, DNAAF9, DNAH1, DNAH14, DOCK6, DOK5, DOT1L, DPM1, DPYSL3, DSTN, DUSP16, DVL3, DYNC1H1, DYNC2I1, EEA1, EEIG2, EFNA5, EFR3A, EHBP1L1, EIF2B1, EIF3L, ELF4, ELK3, ELK4, ELL, EML1, EML4, EMP1, ENAH, EOGT, EPN1, ERBB2, ERCC1, ERN1, ESYT2, ETS1, EVI5, EVL, FAF2, FAM107B, FAM133B, FAM168B, FAM174B, FAM177A1, FAM193B, FAM76A, FARP2, FAS, FBRSL1, FBXL18, FBXL2, FBXO11, FBXO34, FCGRT, FERMT2, FGFR1, FHIP2B, FHL2, FLNA, FLOT1, FLYWCH1, FOS, FOSB, GABBR1, GAK, GALNT11, GANC, GARRE1, GATAD2A, GCN1, GEM, GLIPR2, GLTP, GLUD1, GNAS, GNB1, GNB4, GNB5, GNL1, GNL2, GOLGA2, GOLGA4, GOLGA8A, GOLM1, GOLM2, GON4L, GOSR1, GPC6, GRAMD4, GRIPAP1, GSE1, GTF2E2, GTPBP2, HABP4, HDGFL3, HDLBP, HECTD2, HECTD4, HECW2, HEG1, HEPH, HIP1, HIPK1, HIPK3, HIVEP1, HK1, HMGB1, HMGN1, HMGXB4, HNRNPL, HNRNPLL, HNRNPM, HOMER1, HOOK2, HOOK3, IFFO1, IFT43, IFT57, ILK, ILKAP, ILRUN, INHBA, INO80, INO80D, INPP5F, INTS11, IQCJ-SCHIP1, IQCK, IQGAP1, ITCH, ITGB1, ITPKB, ITPR2, ITSN1, IWS1, JAM3, JCAD, JHY, JMJD1C, JUNB, KALRN, KATNIP, KDM2A, KDM2B, KDM4B, KDM7A, KHDC4, KHDRBS1, KIAA0232, KIF1B, KIF7, KIFC3, KLHL18, KLHL22, KMT2A, KMT2C, KPNA6, LAMB2, LANCL2, LDLRAD4, LENG8, LIMA1, LMBR1L, LMCD1, LMF1, LMNA, LMO7, LMX1B, LOXL3, LPIN2, LRP5, LRRC41, LRRFIP1, LRRFIP2, LSM14A, LUC7L, LUC7L3, LUZP1, MACF1, MAGI1, MAN2C1, MAP2K2, MAP3K2, MAP4, MAP4K4, MAP7D1, MAPK1, MAPK6, MAPK8IP3, MAPKAPK2, MAST2, MASTL, MCL1, ME3, MECP2, MED15, MED24, MEF2A, METAP2, METTL16, MGRN1, MICAL2, MICALL1, MIDEAS, MIDN, MIER1, MINK1, MOK, MORC4, MRC2, MROH1, MSN, MSRB3, MTCH1, MTCL2, MX2, MXRA7, MYADM, MYH10, MYH9, MYO15B, MYO18A, MYO1C, MYO1D, MYO1E, MYOF, MZF1, NAA50, NAGK, NAPA, NCEH1, NDE1, NDFIP1, NDRG1, NDST1, NECTIN2, NEK11, NF1, NFAT5, NFATC1, NFATC2, NFATC2IP, NHSL2, NIBAN2, NINL, NISCH, NLRP1, NONO, NPDC1, NPLOC4, NRBP1, NSUN2, NUDT4, NUMA1, NUMBL, NUP153, NUP98, ODF2, OFD1, OPA3, OSBPL2, OTUD7B, PACS2, PAFAH1B1, PAK3, PALLD, PAPSS2, PARD3B, PARVA, PAWR, PCED1B, PCGF3, PCNT, PCYT1A, PDE4DIP, PDGFA, PDLIM3, PDLIM5, PDLIM7, PDXK, PEAK1, PEAR1, PER2, PFKFB3, PFKL, PGM3, PHC1, PHF8, PHLDB1, PHRF1, PHTF1, PI4KB, PIEZO1, PIGZ, PISD, PITPNA, PKD1, PKD2, PLCL1, PLEKHA4, PLEKHA6, PLEKHB2, PLEKHM2, PLOD2, PLS3, PMEPA1, PML, PNN, PNPLA7, PODXL, POFUT2, POGZ, POLDIP3, POSTN, POU6F1, PPCDC, PPFIBP2, PPIG, PPIL4, PPM1G, PPP1R12B, PPP1R12C, PPP1R13B, PPP1R13L, PPP2CB, PPP2R2D, PPP4R1, PRCC, PRKD1, PRKD2, PRPF3, PRPF6, PRPSAP2, PRRC2C, PRRX2, PRSS23, PRUNE2, PSEN1, PSMD11, PTBP1, PTDSS2, PTK7, PTPN21, PTPN3, PYGO1, QRICH1, RAB11FIP3, RAB1A, RAB31, RAB6A, RAB7A, RABEP1, RABEP2, RAD54L2, RAD9A, RAI1, RAI14, RALY, RANBP17, RAP1GAP2, RAPGEF2, RARA, RARG, RASSF1, RBBP8, RBM14-RBM4, RBM25, RBM4, RBM6, RBMS2, RCC1L, RCN3, RCOR1, RFX1, RFX2, RGPD8, RHOA, RIMKLB, RINT1, RIPK1, RIPOR1, RLF, RMND5B, RNF11, RNF121, RNF180, RNF213, RNF216, RRBP1, RSRC2, RUNX1, RUNX2, RUSF1, RYBP, RYR3, SAE1, SAFB2, SAMD4A, SAMD4B, SAMD8, SAP30BP, SART3, SCYL2, SEC13, SEC16A, SEC22A, SEC23A, SEC24A, SEC24C, SEC31A, SELENOO, SERPINB1, SERPINE1, SETBP1, SF1, SFRP4, SFXN3, SGMS2, SGPP1, SH3BP4, SHLD2, SHTN1, SIK3, SIPA1L1, SIRAL2, SIRT2, SKI, SKIL, SLC12A4, SLC17A5, SLC20A1, SLC25A25, SLC25A33, SLC25A42, SLC29A1, SLC35D1, SLC38A10, SLC66A2, SLC9A1, SLC9A8, SMAD7, SMARCA1, SMARCA4, SMG9, SMPD4, SMS, SMTN, SMURF2, SNF8, SNX30, SOCS5, SP140L, SPACA6, SPAG9, SPARC, SPATS2, SPEN, SPIN1, SPIRE1, SPPL2A, SPTAN1, SPTLC1, SRP54, SRRT, SRSF2, SSBP3, SSBP4, SSH1, STAT2, STAU1, STK17A, STK35, STK38L, STK40, STX12, STX16, STX5, SUGCT, SUN1, SUPT5H, SUPT6H, SYMPK, SYNGAP1, SYNJ2, TACC2, TAF1, TANC1, TBC1D14, TCEA1, TCF25, TCF3, TENT4A, TEP1, TES, TESK2, TGFBR1, THBS2, THBS3, TIAM2, TJP1, TM9SF4, TMEM184B, TMEM233, TMEM259, TMEM263, TMEM41B, TMEM50B, TMEM67, TMEM87A, TMOD3, TNRC18, TNRC6A, TNS1, TNS3, TNXB, TOP3A, TP53BP2, TPD52L2, TPM1, TRAF3, TRAF5, TRAK1, TRAPPC10, TSC2, TSC22D2, TSNARE1, TTC7A, TTC7B, TTLL3, TUBB6, TUBGCP2, TULP3, TWSG1, UACA, UBAP2L, UBC, UBE2D2, UBE2J2, UBE2Z, UBP1, UBR1, UBR4, UBXN4, ULK1, ULK2, UNC5B, UNK, UPF1, USP11, USP22, USP36, USP4, USP42, VAV2, VKORC1L1, VMP1, VPS37B, VPS53, VRK3, WDR1, WDR37, WDR45B, WDR74, WEE1, WIPF2, WNT9A, WSB1, WSB2, WTIP, XAF1, YES1, YJU2B, YTHDC2, ZBTB21, ZBTB35, ZC3H12B, ZC3H18, ZC3HAV1, ZDHHC14, ZMIZ1, ZMIZ2, ZNF140, ZNF217, ZNF274, ZNF335, ZNF432, ZNF487, ZNF496, ZNF587, ZNF652, ZNF69, ZNF710, ZNF76, ZNF83, ZNF846, ZNFX1, ZSCAN18, ZSWIM4, ZSWIM6, ZSWIM8, ZYX, ZZEF1
Column: 13073_2025_1580_MOESM2_ESM.xlsx-Table_S9-FB3_positively_correlated_with_Fibrosis

Paper: PMC12751894 (part 2 of 3)
